Source: Rummagene, which extracts columns of genes from supplementary tables. Genes are given as human symbols even where the study used another organism, and not in the table's order.

Genes (33): ANXA7, ARF4, ARL3, ATP2B4, C1S, CCT2, CD44, CHCHD3, CHRD, CMTM6, COL1A1, COL1A2, COL3A1, FKBP9, FLOT1, GNAQ, GPSM1, HACL2, KLC1, KRT1, PSMC2, PURA, RAC1, RPL13, SEPTIN9, SRPRB, TBC1D2B, TRIM3, UBQLN2, VMA21, VPS36, ZFR, ZYX
Column: 12917_2022_3354_MOESM4_ESM.xlsx-Sheet1-Unnamed_19
Caption: than 0.05 was determined as a DEP in the Student’s t-test. A total of **4**  Additional file 4. Up-regulated differentially expressed proteins and their annotation information

Genes (349): ABHD14B, ABHD15, ACAD9, ACADM, ACBD7, ACO2, ACOX1, ACP1, ACSF2, ACSL5, ACSL6, ACSS1, ACY1, ADAR, ADPRS, AFDN, AFG3L2, AGPS, AGRN, AHCY, AHCYL2, AIMP1, AKR1B1, ALAD, ALDH7A1, ALDOB, AMACR, ANK1, ANP32A, ANP32E, AP1M2, AP3D1, AP3M2, APEH, APEX1, API5, AQP8, ARHGDIB, ARHGEF37, ASAH1, ASL, ASPA, ASS1, ATOX1, ATP5PF, ATP6V0C, ATP6V1A, BAIAP2, BCAM, BCAT1, BLVRB, CAB39, CACYBP, CALM2, CAPN6, CASTOR1, CAT, CAVIN2, CCDC186, CCNH, CDH1, CDK2, CELF1, CFD, CIAPIN1, CIRBP, CLIC5, CLPP, CMPK1, CMTR1, CNN2, CNOT7, COPS6, COTL1, CPD, CPSF3, CPSF7, CPT2, CTNNBL1, CTRC, CTSA, CTSB, CTSC, CTSZ, DARS2, DDB1, DHRS11, DLAT, DNAJC7, DNTTIP2, DPP3, DPYSL5, DSTYK, DUSP11, EFNB2, ENY2, EPB41L3, EPHX2, EPM2AIP1, EPS8, ERP29, ETFB, EWSR1, EZR, FABP5, FAM20B, FAM76A, FBP1, FH, FLNB, FN3KRP, FNTB, FSCN1, FTO, GABARAPL2, GALM, GAMT, GAPDH, GART, GCA, GCDH, GCLC, GDI2, GLA, GLOD4, GLRX3, GLYR1, GM2A, GMPR2, GNS, GOLGA4, GOT1, GOT2, GPD1L, GPRC5D, GSS, GSTK1, HADH, HDHD2, HECA, HIBADH, HKDC1, HMOX2, HNRNPC, HNRNPL, HPRT1, HS1BP3, HSD17B10, HSD17B11, HSP90AB1, HSPA8, IDH1, IDI1, ILF2, ISCA2, ISYNA1, ITGA2B, ITGA6, ITPKA, ITPKB, KDM1A, KLF1, KPNA4, KPNB1, KRT79, LAP3, LCP1, LGR4, LHPP, LLGL2, LONP1, LRP2, LSM7, LYPLA1, MAN2B1, MASP2, MECR, MIX23, MME, MPI, MTAP, MTARC2, MTMR9, NAAA, NAGA, NAGK, NAGLU, NANS, NAXD, NAXE, NCF2, NDUFA6, NDUFB1, NDUFS3, NDUFS4, NECAP1, NECTIN2, NEDD4L, NENF, NPC1, NPC2, NPEPPS, NRK, NUP54, NUTF2, OSTF1, PACSIN2, PAFAH1B3, PAPPA, PARK7, PC, PCCB, PCDH1, PECAM1, PFAS, PGM2, PGPEP1, PGRMC2, PHYHD1, PIK3R1, PITRM1, PLA2G15, PLBD1, PLBD2, PLEKHA5, PLS1, PLS3, PMM2, PMPCB, PNPT1, PODXL, PORCN, PPA2, PPIE, PPIL1, PPP1CA, PPP3CC, PPP3R1, PPT1, PRDX2, PREP, PRMT7, PRPF19, PRPF4, PRUNE1, PSAP, PSMB3, PSMC3, PSMD6, PSMD7, PSPC1, PTPN23, PTPRF, PUDP, RAB11B, RAB14, RAB5C, RAB7A, RAE1, RANGAP1, RBBP4, RBKS, RBM3, RBM47, RBMX, RDH11, REXO2, RHOB, RHOC, RNASEH1, RNASET2, RNF123, RNH1, RPRD1B, RTL1, SCARB1, SCPEP1, SELENBP1, SEMA4B, SEPHS1, SERPINA1, SGTA, SH3BGR, SIRT2, SIRT5, SLC25A12, SLC3A2, SNRPE, SOD1, SORD, SPCS2, SPINT1, SPON1, SPP2, SPTB, SRC, SRRM1, SSB, ST14, STAM2, STARD10, STON1, STUB1, SUB1, SULT1E1, SWAP70, TAOK1, TBC1D20, TCEA1, THBD, THOC2, TIMM13, TIMM8A, TKFC, TMEM39B, TNRC6B, TOM1L2, TPP1, TRAPPC3, TRIP10, TRMT112, TSLIG1, TSLIG3B, TTC38, TUBB1, TWF1, TXN2, TXNRD2, UBE2L3, UBE2N, UBFD1, UBLCP1, UBQLN1, UBR4, UBTD1, UFSP2, UMPS, UROD, USP15, USP39, VAPB, WBP2, WDR26, WDR5, XPNPEP1, XTBD1, YIPF3, YWHAB, YWHAZ
Column: 12917_2022_3354_MOESM5_ESM.xlsx-Sheet1-Unnamed_19
Caption: trusted protein with a fold change greater than 1.2 and a p-value less than 0.0**5**  Additional file 5. Down-regulated differentially expressed proteins and their annotation information

Paper: PMC9235108
